Source: Rummagene, which extracts columns of genes from supplementary tables. Genes are given as human symbols even where the study used another organism, and not in the table's order.

Genes (28): LAPTM5, SIGLEC15, SULT1C2, TLR9, HPRT1, MCOLN1, CTSS, SQSTM1, SCG5, TLR7, TLR4, TIRAP, MYD88, RRAGD, ATP6V0A4, IRAK4, CTSB, PIK3C3, STX17, RAB7B, AP2M1, IL6, TLR3, VPS16, TFEB, TFAM, INPP5B, RAB7A
Column: NIHMS68800-supplement-Supplementary_table_4.xlsx-Foglio1-Gene_name
Caption: QuikChange mutagenesis system (Agilent Technologies) following the manufacturer’s protocol using the primers listed in **Supplementary Table 4**

Paper: PMC5040511
